Paper: PMC4907486 (part 1 of 3)
Source: Rummagene, which extracts columns of genes from supplementary tables. Genes are given as human symbols even where the study used another organism, and not in the table's order.

Column: ppat.1005660.s014.xlsx-WA314ΔYopM_vs_mock_6h_up-Associated_Gene_Name
Caption: on these counts, statistical analysis of differential expression was carried out with DESeq2 ([77], **S9 Table**)  Differential expression analysis of human macrophages uninfected (mock) or infected with WA314ΔYopM or WA314 for 1.5 h or 6 h.Duplicates (two different donors) of primary human macrophages were left uninfected or infected with Y. enterocolitica WA314 or -WA314ΔYopM for the indicated time periods. Total RNA was prepared from each sample and subjected to RNA-seq. Mean of the duplicates was formed (baseMean) and differentially expressed genes (DEGs) in different comparisions were determined. Statistical analysis of differential expression was carried out with DESeq2. Each sheet of the excel file contains the EntrezGene ID, the Associated Gene Name, gene description, log2-fold change and adjusted p-value (padj). P-values were calculated using DESeq2's implementation of the Wald test [77]. The Benjamini-Hochberg procedure was applied to obtain p-values adjusted for multiple testing.(XLSX)  Click here for additional data file
Genes (1183): AAMDC ABCA10 ABCA5 ABCA7 ABCA9 ABCC1 ABCC2 ABHD12 ABHD4 ABHD8 ABI3 ABLIM2 ABTB1 ACBD4 ACBD5 ACE ACKR3 ACP6 ACSF2 ACSM5 ACVR2B ADA ADAMTS7 ADAR ADCY9 ADD1 ADD3 ADGRF3 ADGRG2 AGFG2 AGPAT1 AGPAT2 AGPAT3 AGRN AHCYL2 AHRR AIDA AIM2 AK3 AKR1B1 AKR1C3 ALAD ALDH2 ALOX15B AMER1 ANG ANKRA2 ANO8 ANO9 ANTXR2 ANXA2R AP1G2 AP4M1 APOBEC3F APOBEC3G APOL1 APOL2 APOL3 APOL6 APOO ARHGAP11B ARHGAP17 ARHGAP22 ARHGAP27 ARHGEF11 ARHGEF17 ARID1B ARID3A ARID5B ARL6IP5 ARL6IP6 ARMC9 ARMCX1 ARMCX2 ARRDC1 ARRDC2 ASCL2 ASPHD2 ASS1 ASTL ATG16L2 ATG2A ATG9A ATP10A ATP8B3 ATXN1 AURKC AZIN2 AZU1 B3GALT4 B4GAT1 BAIAP2L1 BAIAP3 BAK1 BASP1 BATF2 BATF3 BBC3 BBS12 BBX BCAN BCL2L11 BCL9L BDH1 BEAN1 BEST4 BICRA BLOC1S3 BLTP1 BLVRA BMF BMP1 BMPR2 BOLA1 BPGM BRD3 BRD8 BRSK2 BSPRY BTC BTN3A1 BTN3A3 C10orf105 C11orf68 C14orf93 C16orf86 C17orf67 C1R C1S C2orf42 C2orf66 C2orf81 C3orf18 C5orf15 CAB39L CACHD1 CACNA1A CACNA2D2 CACNB3 CACNG8 CALCOCO1 CAMK1D CAMK2G CAPN1 CARMIL2 CARMIL3 CASP10 CASP2 CASP7 CASTOR1 CASTOR2 CASZ1 CATSPERG CAVIN1 CBFA2T2 CBLN3 CBR1 CBR3 CBX2 CBX4 CCDC120 CCDC126 CCDC17 CCDC24 CCDC28A CCDC69 CCDC77 CCL5 CCNB1 CCNDBP1 CCNG2 CCNYL1 CCR7 CCSER2 CD247 CD38 CD7 CD70 CD79B CD80 CDC14B CDC42EP2 CDC42EP4 CDC42SE2 CDH5 CDIPT CDKL5 CDKN1A CDKN1B CDKN1C CDKN2D CELSR2 CEP112 CEP68 CERCAM CFAP69 CFB CFLAR CHAC1 CHD6 CHKB CHRNB1 CHST12 CILK1 CIMAP1B CKB CLASP1 CLDN7 CLIC3 CLMN CLTCL1 CLVS1 CMPK2 CMTR1 CMYA5 CNN3 CNNM2 CNNM3 CNNM4 CNOT8 CNP CNPPD1 CNTN2 CNTNAP1 COCH COL7A1 COL9A2 COLQ COQ10A COQ8A CORO6 CPAMD8 CPLANE1 CPNE2 CPT1A CR1L CRACR2B CREB3L1 CREB3L4 CREBRF CREG1 CRIM1 CRISPLD2 CRLF2 CROCC CSRNP2 CSTA CTDSP2 CTIF CTPS2 CTSF CUL1 CXCL11 CXCL9 CXCR3 CXCR5 CYB561 CYB561A3 CYB5A CYB5R3 CYBRD1 CYLD CYP1A1 CYP1B1 CYP2J2 CYREN CYRIA CYTH1 DAG1 DAPK1 DAPP1 DBP DCLK3 DCTN2 DDB2 DDHD1 DDR1 DDX60 DEDD2 DENND5A DGKE DHRS13 DHRSX DHTKD1 DHX58 DISC1 DMTN DNAAF1 DNAJB6 DNM1 DNMT3B DNPEP DOC2A DOCK4 DOCK9 DOK4 DORIP1 DPYSL2 DPYSL3 DSG2 DSP DUOX1 DUSP15 DYNLT1 DYRK1B ECHDC3 EEIG1 EFNA1 EFNB1 EHBP1 EHD2 EHMT2 EIF2AK2 EIF4EBP2 ELF4 ELFN2 EML2 ENTPD5 ENTREP3 EPB41 EPB41L5 EPHB2 EPHX1 EPS8L2 EPSTI1 ERGIC1 ERMAP ESRRB ETV7 EXOC2 EXOC3L1 EXOC3L4 EXTL3 EYA4 FADS2 FADS3 FAM117A FAM171A1 FAM177A1 FAM217B FAM219A FAM229A FAM76B FAS FBN1 FBXL16 FBXL20 FBXL8 FBXO25 FBXO32 FBXO44 FBXO6 FBXO7 FCHSD1 FES FGD2 FGD3 FHIP2A FKBP1B FKBP9 FKBPL FLOT2 FLT4 FLYWCH1 FN3K FNDC10 FNDC4 FOXF1 FOXO3 FPGS FRAT1 FRMD6 FRS3 FRY FUCA1 FUZ FZD2 FZD4 FZD7 FZD8 GABBR1 GADD45A GADD45B GADD45G GALNT18 GALNT2 GALT GARRE1 GBP1 GBP2 GBP4 GBP5 GBP7 GCGR GCH1 GCKR GIMAP4 GK GMPR GOLPH3L GPR146 GPR153 GPR157 GPR161 GPR17 GPR31 GPR35 GPR68 GPRC5B GPRC5C GPT2 GRB10 GRIN1 GRIN2D GRIN3A GRINA GRK3 GRK5 GSDMB GSDMD GSTK1 GSTM4 GTF2B GTPBP1 H3C10 H3C6 H4C8 H6PD HAPLN3 HASPIN HBP1 HCK HCN3 HDAC11 HDAC6 HEATR9 HEBP2 HELB HELZ2 HERC5 HERC6 HERPUD2 HES4 HESX1 HEXD HEXIM1 HEXIM2 HHAT HIRA HK2 HLA-DMA HLA-DOB HLA-F HMGCL HOPX HORMAD1 HROB HSBP1L1 HSD11B1L HSD11B2 HSF4 HSH2D HSPA1A HTATIP2 HYI HYLS1 IDNK IDO1 IDO2 IER5 IFI27 IFI35 IFI44 IFI44L IFIH1 IFIT1 IFIT2 IFIT3 IFIT5 IFITM1 IFITM3 IFT140 IGF2BP1 IGF2BP2 IGSF3 IGSF8 IL10RA IL11RA IL15 IL15RA IL17RD IL27 IL27RA IL32 IL7 ILDR1 IMPDH1 INCENP INPP5D INPP5K INSR INSYN1 IP6K1 IQSEC2 IRF1 IRF2 IRF3 IRF5 IRF6 IRF7 IRF9 ISCU ISG15 ISG20 ITGA1 ITIH1 ITPKA ITPR3 JADE2 JAG2 JAK2 JMJD7-PLA2G4B JUP KANK2 KANSL3 KATNAL1 KCNA2 KCNH3 KCNIP3 KCNN1 KCNQ3 KCNS3 KCTD11 KCTD2 KDM2B KDM4B KDM5B KDSR KHK KHNYN KIAA0040 KIAA0319L KIAA0513 KIAA1549 KIAA1671 KIAA1958 KIF3C KIZ KLC2 KLC4 KLF12 KLF13 KLF2 KLF5 KLF8 KLHDC2 KLHDC7B KLHL17 KLHL24 KMT2A KMT5C KRABD3 L1CAM L3MBTL3 LAG3 LAMA5 LAMB1 LAP3 LCMT1 LCNL1 LDAF1 LDB1 LGALS3 LGI3 LHFPL6 LIMS2 LIPE LLGL1 LMBR1L LMNTD2 LMTK3 LOXL2 LPIN3 LRFN3 LRG1 LRP10 LRP4 LRRC75B LRRK1 LTBP4 LTK LYG1 LYPD3 LZTS3 MAP1A MAP2K6 MAP3K1 MAP3K8 MAP4K2 MAPK11 MAPK3 MAPK8IP2 MARCHF5 MARCHF8 MARCHF9 MARK4 MAST3 MASTL MAT2B MATCAP2 MAVS MBD2 MCAM MCF2L2 MDGA1 MED25 MEFV MEGF9 MEN1 MESP1 MGAT4B MIA3 MID1IP1 MIDEAS MIIP MKNK2 MKRN1 MLLT3 MMP17 MMP25 MN1 MOV10 MPP7 MPPE1 MPST MRNIP MRPL40 MRTFA MS4A14 MSL3 MST1 MT1E MT1M MT1X MT2A MTA3 MTMR4 MUC1 MVB12B MX1 MX2 MXI1 MXRA7 MYH7B MYLK MYO15A MYO1G MYO7B MYORG MYRF NAALADL1 NADK NAPRT NARF NATD1 NBL1 NCCRP1 NCF1 NCF2 NCKAP1 NCKAP1L NCOA1 NCOA2 NECAP2 NECTIN2 NECTIN3 NEDD4L NEIL1 NEO1 NEURL3 NFATC2IP NFE2L3 NFIX NGFR NHERF2 NHLRC4 NHS NHSL3 NIPA1 NIPAL3 NKD1 NLGN2 NLRC5 NME8 NMI NMNAT3 NOD1 NOL4L NOTCH1 NOTCH3 NPEPL1 NQO1 NRSN2 NSG2 NSUN7 NT5C3A NTAN1 NTHL1 NTN1 NUAK2 NUB1 NUPR1 NYAP1 OAF OAS1 OAS2 OAS3 OASL OBSL1 OCEL1 ODF2L OLIG1 OPLAH OPTN OR52N4 ORAI2 ORMDL3 OSBPL2 OSBPL5 OSCP1 OTUD5 OXTR P2RX5 P2RX7 P2RY8 P4HA2 PABIR3 PANK2 PANX2 PAOX PAQR4 PAQR7 PARP10 PARP11 PARP12 PARP14 PARP16 PARP9 PATL2 PATZ1 PAX5 PBXIP1 PCBP3 PCBP4 PCNT PCOLCE PDCD4 PDE4DIP PDE9A PDGFC PDGFRB PDGFRL PDK2 PDK3 PDLIM1 PDZD2 PDZD4 PDZD7 PEDS1 PERM1 PGBD1 PGM5 PHF21A PHLPP2 PHYH PIAS3 PIGQ PIGV PIK3C2B PIK3IP1 PIM2 PIPOX PIWIL4 PKIG PKN3 PLAAT4 PLAC8 PLCD1 PLEKHA4 PLEKHB1 PLEKHG6 PLEKHH1 PLEKHH3 PLEKHM3 PLEKHN1 PLEKHS1 PLGRKT PLIN5 PLPP7 PLSCR4 PLXNB1 PML PNMA1 PNRC1 PODNL1 POLB POLR2A POU2F1 PPARA PPL PPM1F PPM1K PPOX PPP1R13L PPP1R3D PPP2R3B PPP2R5D PRDM8 PREX2 PRICKLE4 PRKAG2 PRKD2 PROCA1 PRPF3 PRPSAP1 PRR12 PRRG4 PRRT2 PRRX1 PRSS27 PRX PSD PSD2 PSMB9 PSME1 PTCH2 PTGES PTGR1 PTK6 PTP4A3 PTPN21 PTPRF PTPRS PTPRU PXYLP1 QRICH1 RAB11FIP3 RAB29 RAB38 RAB3D RAB43 RAB5B RAB9A RABAC1 RABGAP1L RAD9A RAF1 RALGAPA2 RALGPS2 RAP1GAP2 RAPSN RARG RARRES1 RASAL1 RASGRP2 RASIP1 RASSF4 RASSF7 RBBP6 RBCK1 RBM43 RCSD1 RDH14 REEP4 RELA REM2 REPIN1 RERE RETREG3 RGS11 RHBDF2 RHEBL1 RIGI RIMBP3 RIN1 RIPK1 RIPOR2 RMI2 RND1 RNF115 RNF144A RNF207 RNF208 RNF213 RNF217 RNF24 RNF31 RNF44 RPGRIP1 RPS6KA5 RPS6KC1 RSAD2 RTKN RTN4RL1 RTP4 RUBCN RUNX2 RUNX3 RUSC1 S100A3 SAMD9 SAMD9L SAP30L SASH1 SAT1 SATB1 SAXO4 SCRN1 SCUBE2 SDCBP2 SEC22B SECTM1 SEMA3F SEMA3G SEMA4D SEMA6B SEMA6C SEPTIN4 SERPING1 SETBP1 SFI1 SGCB SH2D4A SH3BGRL2 SH3D19 SH3PXD2A SHE SHF SHFL SHROOM1 SIGIRR SIGLEC1 SIN3A SIPA1L3 SLAMF7 SLC12A4 SLC1A2 SLC22A5 SLC25A28 SLC26A4 SLC26A6 SLC31A2 SLC35D2 SLC35E2B SLC35E3 SLC37A1 SLC41A1 SLC44A1 SLC4A11 SLC6A6 SLC7A2 SLCO3A1 SLFN12 SLFN5 SMAP2 SMARCA1 SMARCD2 SMCHD1 SMPD3 SMTNL1 SMTNL2 SNPH SNX15 SNX20 SNX21 SNX27 SNX33 SNX7 SOD2 SOS1 SOX12 SP100 SP110 SP140L SPAG1 SPATA18 SPATA7 SPATS2L SPINT1 SPIRE2 SPSB3 SPTLC2 SQOR SQSTM1 SRSF4 SSH1 SSH2 SSH3 STAP2 STARD10 STAT1 STAT2 STAT3 STAT5A STAT5B STIMATE-MUSTN1 STMN3 STPG1 STX11 STX5 SUDS3 SYCP2 SYNGR2 TAF8 TAFA4 TANC1 TAP1 TAPBP TBC1D9 TBL1X TBX1 TBX19 TBX6 TCEANC2 TCF7L1 TCHH TCP11L2 TDRD7 TEAD2 TEKT2 TIPARP TIPE1 TIRAP TJP1 TJP2 TKT TLCD1 TLE1 TLR8 TM7SF2 TMEM102 TMEM123 TMEM138 TMEM139 TMEM140 TMEM143 TMEM14A TMEM150B TMEM169 TMEM184B TMEM219 TMEM229B TMEM255B TMEM268 TMEM54 TMEM62 TMOD2 TMT1A TMTC2 TNFAIP1 TNFAIP2 TNFRSF14 TNFSF10 TNFSF13B TNIK TNK2 TNRC6C TOR1B TPRA1 TRABD2A TRADD TRAF3IP2 TRAFD1 TRANK1 TRIM14 TRIM16 TRIM21 TRIM22 TRIM25 TRIM3 TRIM36 TRIM5 TRIM62 TRIM68 TRIM8 TRPM4 TSC22D2 TSPAN18 TST TTC21A TTC28 TTC38 TTC39A TTC39C TTC7A TTC7B TTC9C TTLL1 TUBG2 TULP3 TXN TYRO3 U2AF1L4 UBALD2 UBE2L6 UBE2R2 UBOX5 UBR2 UBR4 UBXN2A ULK1 UNC5C UNC5CL UNKL USP18 USP25 USP28 USP35 USP38 UTS2R UVRAG VAMP1 VAT1 VAV2 VMA22 VSIG10 VSIG10L VSNL1 VWCE WASF2 WASHC2C WBP1 WBP1L WDR19 WDR31 WDTC1 WHRN WNT5B XAF1 XKR8 XRN1 XYLT2 YPEL1 YPEL2 YPEL3 YY1 ZBP1 ZBTB18 ZBTB42 ZBTB8A ZC3H12A ZC3H12D ZC4H2 ZCCHC2 ZDHHC7 ZDHHC9 ZER1 ZFAND4 ZFP64 ZFYVE19 ZKSCAN3 ZKSCAN8 ZMYM3 ZNF213 ZNF217 ZNF341 ZNF354C ZNF358 ZNF436 ZNF446 ZNF516 ZNF517 ZNF519 ZNF618 ZNF627 ZNF688 ZNF746 ZNF775 ZNF784 ZNF792 ZNF862 ZNFX1 ZZEF1

Column: ppat.1005660.s014.xlsx-WA314ΔYopM_vs_mock_6h_down-Associated_Gene_Name
Genes (1191): AAGAB AARSD1 ABCE1 ABCF1 ABCF2 ABI2 ABL2 ACBD3 ACP1 ACTG1 ACTL6A ACVR2A ADAMTS15 ADAMTS6 ADARB1 ADAT1 ADAT2 ADRA2B ADSL AEBP2 AFG3L2 AGFG1 AHCTF1 AIF1 AIMP1 AIMP2 AIRIM AK2 AKAP6 ALDH18A1 ALG11 ALKBH2 ANAPC7 ANKRD13C ANKRD17 ANKRD27 ANKRD28 ANTXR1 AQP6 ARAP3 AREG ARF4 ARFGAP3 ARHGAP18 ARHGAP26 ARHGAP31 ARHGEF37 ARL11 ARL15 ARL5A ARMCX3 ARMCX5 ARPC1A ARPC5L ARV1 ATG7 ATIC ATP2A2 ATP2B1 ATP5MC1 ATP5MG ATP6V0A2 ATP8B1 B3GNT2 B3GNT8 BAG5 BCCIP BCL11A BCL2L2 BCS1L BHLHE40 BMAL1 BMERB1 BMP2K BMS1 BNIP1 BRIX1 BRPF1 BTF3 BYSL BZW1 BZW2 C12orf43 C1QA C1QBP C1QC C2CD5 C2orf69 C5AR2 C8orf33 CA2 CA5A CAMK1G CAMKK1 CAMSAP1 CARNMT1 CASS4 CBFB CBLB CCDC18 CCDC43 CCDC86 CCL24 CCL3L3 CCL4 CCL4L1 CCNB1IP1 CCNB2 CCND1 CCNH CCR1 CCR5 CCRL2 CCSER1 CCT2 CCT3 CCT4 CCT5 CCT6A CCT7 CCT8 CD14 CD163 CD180 CD209 CD276 CD300LF CDC123 CDC45 CDC6 CDCA7 CDCP1 CDK1 CDK20 CDK5RAP1 CDK6 CDKN2B CDR2 CDT1 CDV3 CEBPZ CEMIP2 CENPA CENPL CENPP CENPW CEP83 CFH CHAC2 CHCHD4 CHML CHORDC1 CHST11 CHST15 CHSY1 CIAO1 CIAPIN1 CIPC CKS2 CLDN12 CLDN9 CLEC4A CLEC5A CLEC7A CLSTN3 CMSS1 CNBP CNIH3 COA4 COA7 COL22A1 COL23A1 COLGALT2 COPS3 COPZ1 COQ2 COQ3 COQ7 COX10 CPSF3 CPSF6 CRCP CREB3L2 CRK CRLF1 CRLS1 CSF1 CSF2RA CSTF2T CTNNB1 CTPS1 CTR9 CTU2 CUX2 CXADR CXCL1 CXCL5 CXCL6 CYB5B CYCS CYSLTR1 DAB2 DAP3 DBF4 DCAF1 DCAF13 DCUN1D5 DDIAS DDIT3 DDIT4L DDR2 DDTL DDX1 DDX10 DDX18 DDX19A DDX20 DDX21 DDX27 DDX31 DDX55 DEF6 DENND2D DENND4B DENND4C DEPDC1B DET1 DHDDS DHODH DHX15 DHX33 DHX37 DHX57 DIMT1 DIPK1B DKC1 DKK2 DLC1 DLEU7 DLGAP3 DNAAF2 DNAH14 DNAJA3 DNAJA4 DNAJB11 DNAJB5 DNAJC11 DNAJC2 DNAJC8 DNMT3A DNTTIP2 DOCK10 DOCK2 DOCK5 DOK3 DOT1L DPH2 DPH3 DPH5 DPH6 DRG1 DTL DUS3L DUSP3 DUSP6 DUSP7 DYNLL1 DYNLL2 DYNLT2B E2F2 E2F3 E2F6 EAF1 EAF2 EARS2 EBNA1BP2 ECD EDN1 EDNRB EEF1AKMT3 EEF1B2 EEF2KMT EFR3B EGR1 EGR2 EGR3 EI24 EIF1AD EIF1AX EIF2A EIF2B1 EIF2B3 EIF2B5 EIF2S1 EIF3A EIF3B EIF3E EIF3H EIF3J EIF3L EIF3M EIF4E EIF4H ELL2 ELMO2 ELOC EMG1 EML4 ENC1 ENOSF1 ENTPD7 ENTR1 EPN2 ERCC8 ESF1 ETF1 EWSR1 EXO1 EXOSC2 EXOSC3 EXOSC7 EYA3 F13A1 F3 F5 FABP5 FAHD1 FAM114A2 FAM216A FARSA FARSB FBL FBXO22 FBXO38 FBXO45 FCAR FCN1 FCRL6 FDXACB1 FEM1A FERRY3 FFAR1 FFAR4 FGD4 FGL2 FICD FITM2 FKBP15 FKBP4 FMO4 FNTA FOS FOSL1 FRMD4A FRMD4B FSAF1 FTSJ3 FUBP1 FUBP3 FUS FZD1 G0S2 GAR1 GART GAS2L3 GATAD2A GATD1 GATM GCFC2 GDF15 GDPD4 GEM GEMIN4 GEMIN5 GEMIN6 GFOD1 GFRA2 GGCT GIGYF2 GLB1L2 GLRX2 GNL2 GNL3 GNPNAT1 GOLIM4 GON7 GOSR1 GOSR2 GPATCH4 GPN3 GPR183 GPR34 GPR65 GPR75 GPR82 GPR84 GRPEL1 GRWD1 GSPT1 GTF2A2 GTF3C2 GTPBP4 HAUS8 HAVCR2 HBEGF HDAC2 HDAC4 HEATR1 HEATR3 HEMK2 HIVEP3 HLA-DRA HMBS HMGCR HMGXB3 HNRNPA1 HNRNPA3 HNRNPAB HNRNPD HNRNPF HNRNPH1 HNRNPH2 HNRNPLL HNRNPU HPDL HRH1 HS6ST1 HSBP1 HSP90AB1 HSPA4 HSPA8 HSPD1 HSPE1 HSPH1 HTR2A HYCC1 IDH3A IFT122 IL10 IL6 IL7R ILF2 ILF3 IMPDH2 INO80C INPP1 INTS7 IPCEF1 IPO7 IPO9 IQCB1 IQGAP3 IRGQ ISG20L2 ISM1 ITPRIP ITPRIPL1 JADE1 JDP2 JMJD6 KBTBD8 KCNE3 KCNJ2 KCTD12 KCTD15 KCTD5 KIAA1755 KIF14 KIF21B KLHL18 KLHL20 KMT5A KNSTRN KRI1 LAD1 LAIR1 LARP1B LARP4 LARS1 LAS1L LAT2 LDHAL6B LDLRAP1 LEO1 LETM1 LIF LIMA1 LINS1 LONRF1 LONRF3 LOXL3 LPAR5 LRRC25 LRRC75A LRRC8B LSG1 LSM8 LTBP2 LTV1 LY6G5B LYAR LYRM2 LYSET LYVE1 MACC1 MAF MAGOH MAGOHB MAK16 MANF MAP4K3 MAP7D3 MAPDA MAPK6 MARS2 MAT2A MATR3 MBD4 MC1R MCM10 MDN1 MED1 MED8 MEF2C METAP1 METAP1D METAP2 METRNL METTL1 METTL16 METTL2A METTL2B METTL3 METTL8 MFN2 MICAL2 MILR1 MIMS1 MIOS MIS12 MIX23 MKNK1 MLH1 MLPH MLX MLXIPL MMS19 MOAP1 MOB3C MPHOSPH10 MRFAP1 MRM2 MRPL1 MRPL18 MRPL20 MRPL21 MRPL27 MRPL3 MRPL30 MRPL35 MRPL39 MRPL50 MRPS17 MRPS23 MRPS25 MRPS27 MRPS28 MRPS30 MRPS35 MRPS9 MRRF MRTO4 MSTO1 MTAP MTCL1 MTCL2 MTF1 MTHFD1L MTRR MTSS2 MYBBP1A MYC MYEOV MYO19 MYO1E MZT1 NAA15 NAA16 NAA50 NABP1 NACA NANP NAP1L5 NAT10 NAT9 NCBP1 NCBP2 NCOA5 NCR3LG1 NDUFAF2 NDUFAF4 NDUFV3 NECAP1 NEDD9 NEK6 NEMP2 NETO2 NEU3 NFATC3 NFKB1 NFX1 NHLH1 NHP2 NIBAN2 NIFK NIP7 NKRF NLE1 NLRP3 NMD3 NME1 NOAZFP NOB1 NOC3L NOCT NOL10 NOL11 NOL6 NOL9 NOLC1 NOM1 NOP14 NOP16 NOP2 NOP56 NOP58 NOP9 NOPCHAP1 NPC1 NPM1 NPM3 NR4A3 NRIP3 NRP1 NSRP1 NSUN2 NSUN4 NUCLEOLIN NUDT15 NUDT21 NUFIP1 NUMB NUP153 NUP35 NUP42 NUP88 NUP98 NVL OCSTAMP OGFOD1 OGG1 OLFML2B OPA3 OR2B11 OSBPL11 OSGEP OSTC OTUB2 OTUD4 OTUD6B OTULIN OXA1L OXNAD1 P2RY1 P2RY13 PA2G4 PAICS PAK1IP1 PALD1 PAQR5 PARL PARM1 PARP1 PARP2 PCARE PCID2 PCLAF PCYT1A PDCD11 PDCD2 PDCL3 PDE12 PDP2 PDXDC1 PEAR1 PER2 PES1 PFAS PFDN2 PFDN6 PFKFB2 PGAM5 PHC2 PHF14 PHF5A PID1 PIGA PIGM PIGW PINX1 PIP4P2 PITPNB PLAA PLAT PLAUR PLEK PLPP5 PLTP PLXNA2 PMFBP1 PMM2 PMPCA PMS1 PNN PNO1 PNP POLA1 POLH POLR1A POLR1B POLR1C POLR1E POLR1F POLR1G POLR2C POLR2D POLR3D POLR3E POLR3F POLR3G POP1 POP5 PPAN PPARD PPARG PPAT PPIA PPIL1 PPM1E PPM1H PPM1M PPP1R8 PPP4R1 PPP6R3 PPRC1 PRKAG1 PRMT3 PRMT5 PRPF19 PRPF38A PRPF4 PRPF40B PRPS1 PRR16 PRR22 PRR5L PSMB1 PSMC2 PSMD1 PSMD12 PSMD13 PSME3 PSME4 PSMG1 PTCD3 PTGS1 PTMA PTPN12 PTPN13 PTPN22 PTPN7 PTPRE PTPRO PTRH2 PUM3 PURB PUS3 PUS7 PWP1 PYCR3 QRSL1 QTRT2 R3HCC1L RAB17 RAB20 RAB39A RAB3IL1 RAB42 RAB7B RABEP1 RABGGTB RAD51C RADX RAN RAPH1 RARS1 RASA1 RASAL2 RASGEF1B RASL11B RBM12 RBM12B RBM28 RBM3 RBM8A RBMS1 RBMX RCC1 RCC2 RCL1 REM1 RFC3 RFX8 RGCC RGS1 RGS16 RGS2 RHOBTB2 RIN2 RIOK1 RIOK2 RIOX1 RIOX2 RLIG1 RNASEH1 RND3 RNF111 RNF166 RNF7 ROCK1 RPA2 RPF2 RPL10 RPL10A RPL12 RPL15 RPL21 RPL22 RPL22L1 RPL24 RPL26 RPL27A RPL34 RPL36A RPL39 RPL4 RPL5 RPL6 RPL7 RPL7L1 RPLP0 RPP40 RPRD1B RPS10 RPS12 RPS13 RPS15A RPS24 RPS25 RPS26 RPS27A RPS3 RPS4X RPS4Y1 RPS6 RPS7 RPS8 RPUSD4 RRP1 RRP12 RRP15 RRP1B RRP36 RRP7A RRP8 RRP9 RRS1 RSKR RSL1D1 RSPH4A RTCA RUBCNL RUVBL1 RWDD1 S100B SACK1D SCAF4 SCFD2 SDE2 SDHAF3 SEH1L SEMA6A SENP5 SERBP1 SF3A3 SF3B3 SFPQ SH2B3 SH3BP2 SH3RF1 SH3RF2 SH3RF3 SHANK1 SHB SHISA2 SHQ1 SIDT1 SLAMF6 SLAMF8 SLC12A6 SLC17A9 SLC20A1 SLC20A2 SLC25A13 SLC25A15 SLC25A17 SLC25A19 SLC25A25 SLC25A32 SLC25A33 SLC25A34 SLC28A3 SLC2A3 SLC36A1 SLC38A7 SLC39A8 SLC43A3 SLC4A8 SLC51A SLC60A2 SLC6A7 SLC7A1 SLC7A5 SLC9B2 SLFN11 SLIRP SLIT2 SLTM SMC1A SMIM15 SMIM8 SNAPC5 SNRNP40 SNRPD1 SNRPD3 SNRPE SNRPF SNX22 SNX5 SNX8 SPAG5 SPATA12 SPIC SPOCD1 SPRED1 SPRED2 SPRY1 SPRY2 SPRYD7 SPTY2D1 SRFBP1 SRP19 SRPK3 SRPRB SRRD SRSF1 SRSF2 SRSF3 SRSF7 SS18L1 SS18L2 SSBP1 ST3GAL6 STAB1 STARD13 STARD8 STEAP1 STIP1 STK10 STRAP STUM SUPV3L1 SURF6 SWAP70 SYNCRIP TAF13 TAF1D TAF2 TAF4B TAF5L TAF9 TAFA3 TANC2 TAOK3 TARDBP TASOR2 TASP1 TBL2 TBX21 TCERG1 TCP1 TDO2 TEX10 TEX2 TFB2M TFCP2 TGFBR1 TGFBRAP1 TGS1 THUMPD2 THUMPD3 TIAM1 TIGAR TIMCC TIMM10B TIMM17A TIMM23 TIMM23B TIMM44 TIMM8A TIMM9 TIPIN TLE3 TM2D2 TM4SF19 TMA16 TMC8 TMEM119 TMEM126A TMEM181 TMEM186 TMEM201 TMEM236 TMEM273 TMEM39A TMEM43 TMEM52B TMEM70 TMPRSS5 TMSB4Y TMX2 TNC TNFRSF10D TNFRSF12A TNFSF14 TNFSF15 TNFSF18 TNS3 TOMM20 TOMM22 TOMM40 TOMM5 TOP1 TP53BP2 TPRG1 TRA2B TRAPPC2 TREML1 TRIAP1 TRIB1 TRIM24 TRIM72 TRIP13 TRIT1 TRMT1 TRMT10C TRMT13 TRMT2A TRMT5 TRMT6 TRMT61B TRUB2 TSEN15 TSEN2 TSLIG3A TSR1 TTC1 TTC27 TTI1 TTN TUBGCP4 TUBGCP5 TXLNA TXNL4B TYW2 TYW3 UAP1 UBA2 UBAP2 UBASH3B UBE2F UBE2G2 UBE2N UBE3C UCHL5 UCK2 UFM1 UGCG UHRF1 UMPS UNC5A URB1 URB2 USP2 USP22 USP36 UST UTP11 UTP14A UTP15 UTP18 UTP20 UTP3 UTP4 UTP6 VANGL2 VASH1 VASP VAV1 VAV3 VCAM1 VGLL4 VKORC1L1 VMA12 VPS37B VSIG4 WARS2 WDPCP WDR12 WDR3 WDR35 WDR36 WDR4 WDR43 WDR5 WDR74 WDR75 WDR77 WDR89 XPC XPO5 XRN2 XYLB YARS2 YBX3 YLPM1 YRDC YWHAG ZBED11 ZC3H13 ZC3H15 ZC3H8 ZC3HAV1L ZCCHC4 ZEB1 ZFR2 ZFYVE16 ZHX3 ZMIZ1 ZNF121 ZNF146 ZNF202 ZNF26 ZNF35 ZNF365 ZNF37A ZNF407 ZNF485 ZNF507 ZNF512 ZNF586 ZNF589 ZNF622 ZNF697 ZNF714 ZNF780B ZNF789 ZNHIT6 ZPR1 ZRANB3 ZWINT

Column: ppat.1005660.s014.xlsx-WA314ΔYopM_vs_mock_1_5h_up-Associated_Gene_Name
Genes (926): ABCA5 ABCA6 ABI2 ABITRAM ABRAXAS1 ACOD1 ACVR2A ADA ADAMTS5 ADRB2 AFF4 AFTPH AGFG1 AGO3 AIDA AKAP7 AKIRIN1 ALMS1 ANAPC16 ANKIB1 ANKRD10 ANKRD12 ANKRD13A ANKRD17 ANKRD33B ANKRD50 AP3S1 AP5M1 APLF APOO ARAP2 ARFGAP3 ARHGAP20 ARHGAP5 ARHGEF7 ARID2 ARID4B ARID5B ARK2N ARL5A ARL5B ARL8B ARLN ARMH3 ARPC2 ARPC3 ARPC5 ARPP19 ARRDC3 ASH1L ASNSD1 ASTL ATAD2B ATE1 ATF2 ATG5 ATMIN ATP5MK ATP5PF ATXN7 ATXN7L1 ATXN7L3B B3GNT5 BATF3 BAZ1A BAZ2B BBOF1 BBS9 BCL11A BCL2A1 BCL6 BDP1 BIRC2 BIRC3 BLOC1S6 BMAL2 BOD1 BOLA3 BORCS7 BPGM BRAF BRD10 BRD7 BRK1 BRMS1L BRWD3 BTBD3 BTF3 BTG1 C1D C21orf91 C2orf76 C3orf38 C4orf46 C5orf58 CAB39L CACUL1 CACYBP CAMSAP2 CAMTA1 CAPZA2 CASP5 CBFB CCDC28A CCDC30 CCDC82 CCDC88A CCDC90B CCL20 CCL4 CCL4L1 CCL5 CCNB1 CCNG2 CCNI CCNK CCNY CCNYL1 CCR7 CCSER2 CCT6B CD274 CD2AP CD70 CD83 CDC14A CDC42SE2 CDIN1 CDK12 CDK19 CDKL1 CDKL5 CDKN2AIP CEP120 CEP170 CEP350 CEP85L CFB CFLAR CGN CHIC1 CHMP3 CHP1 CHRAC1 CIAO2A CIART CLEC1A CLEC2D CLIC2 CLIC4 CLINT1 CLK1 CMC1 CMC2 CMPK1 CNOT2 CNOT4 CNOT6L CNOT7 CNOT9 CNTLN COA8 COMMD6 COMMD8 COP1 COPS2 COPS8 COPZ1 COX10 CPEB4 CPED1 CPNE8 CPS1 CREB1 CREB5 CREBL2 CSDE1 CSNK1G1 CSNK1G3 CSNK2A1 CSRNP1 CUL1 CXCL10 CXCL11 CXCL2 CXCL3 CXCL8 CYB5A CYB5R4 CYCS CYLD CYP7A1 CYRIA DBF4 DCAF10 DCP1A DCP2 DCTN6 DCUN1D3 DDHD1 DDX21 DDX3Y DDX47 DEK DENND1B DENND4A DENND5A DENR DESI2 DHX58 DLX2 DNAAF1 DNAJB4 DNAJB6 DNMBP DOCK10 DPH6 DPY30 DPYD DR1 DRAM1 DTD2 DUSP16 DUSP5 DYNLT3 DYRK3 E2F7 EAF1 EBLN2 EEF1AKMT3 EEIG2 EGR4 EHBP1 EIF1B EIF2AK1 EIF2AK4 EIF3L EIF4E EIF4E3 EIF4EBP2 EIF4G2 EIF4G3 ELL2 ENOX2 EPC1 EPC2 EPM2AIP1 ERCC6 EREG ERICH1 ETFRF1 ETS1 ETV3 ETV6 EZH2 F8 FAHD2A FAM120A FAM120C FAM135A FAM13A FAM149B1 FAM186B FAM204A FAM241A FAR2 FAS FBXO36 FBXW11 FBXW7 FEM1B FERMT2 FKBP1A FOSB FOXJ3 FOXO1 FOXO3 FRMD6 FRS2 FTCDNL1 FXYD2 FZD4 GABARAPL2 GADD45A GADD45B GALNT3 GATA2 GBP1 GBP2 GBP4 GBP5 GCFC2 GCH1 GCNT2 GDAP2 GGPS1 GLTP GNAI3 GNAQ GNG12 GNPNAT1 GOLGA7 GOLPH3 GOSR1 GPR18 GPR183 GPR31 GPR68 GRAMD2B GRK3 GSK3B GTF2A2 GTF3A GTF3C6 HAUS2 HCAR2 HCAR3 HDAC8 HDHD2 HDIP1 HEATR9 HELB HELZ HERC5 HERC6 HES1 HIBADH HILPDA HIP1R HIPK1 HIPK3 HIVEP1 HIVEP2 HMGCS1 HNRNPC HOPX HS3ST3B1 HSBP1 HSCB HUS1 HYCC2 HYLS1 IBTK IDNK IFIH1 IFIT1 IFIT2 IFIT3 IFIT5 IFNB1 IFRD1 IGIP IKZF1 IL12B IL15 IL18 IL1A IL1B IL20RB IL27 IL6ST IL7 IMMP1L IMPACT INO80D INTS6 INVS IPMK IRAK3 IRF1 IRF2 IRF4 IRF8 IRX6 ISG20 ITGB8 JAK2 JAZF1 KATNAL2 KBTBD11 KCMF1 KCNE5 KCNK5 KCTD20 KCTD3 KGD4 KIF1B KLF4 KLF5 KLF6 KLF7 KLF9 KLHL2 KMO KMT2C KMT2E KRABD5 KRAS KRCC1 L3MBTL4 LACC1 LAMP5 LAMTOR3 LAMTOR5 LARP1B LCOR LCORL LCP2 LIMS1 LONRF1 LOX LRP12 LRRC40 LRRC58 LRRFIP2 LSM12 LSM14A LSM3 LSMEM1 LY6K LYPLA1 LYRM1 LZIC MAP2K4 MAP3K1 MAP3K13 MAP3K4 MAP3K7 MAP3K8 MAPK1IP1L MAPK6 MAPK9 MAPKAPK5 MAT2B MBD2 MBD5 MBNL1 MBNL3 MCL1 MCOLN2 MDFIC MED1 MED13 MED13L MED4 MEX3C MFF MFHAS1 MIB1 MICOS10 MIDEAS MITF MIX23 MKKS MLLT10 MMD MN1 MOB1A MOB1B MOCS2 MPC1 MPHOSPH6 MREG MRPL18 MRPL33 MRTFB MSANTD3 MTMR2 MTMR7 MTPN MTURN MXD1 MYB MYLIP MYLK3 MYO18A MYO9A MZT1 N4BP1 N4BP2L1 NAA30 NAMPT NANP NBN NBPF11 NBPF12 NCBP2 NCOA1 NCOA2 NCOA3 NCOA4 NEDD8 NEK7 NEURL3 NFAT5 NFATC3 NFE2L2 NFE2L3 NFIL3 NFKB1 NFKBIA NFKBIZ NFYB NHS NIFK NIPBL NKAPD1 NLK NME7 NOCT NPIPB11 NQO2 NR3C1 NR4A2 NR4A3 NRAS NRIP1 NSD3 NUDCD2 NUDT15 NUP58 NXT2 OARD1 OASL OAZ2 OLR1 OSR2 OTUD1 OTUD4 PABPC1 PABPC4 PAK1 PALM2AKAP2 PALS1 PAN3 PANK3 PAPOLA PARP14 PATL1 PCGF5 PCNP PDCD5 PDE4B PDE4D PDE6H PDHX PDSS1 PELI1 PELI2 PEX5L PGAP1 PHACTR2 PHF10 PHF11 PHF20 PI4K2B PIAS1 PIGA PIH1D2 PIK3CA PINLYP PIP4K2A PIP5K1A PITPNB PIWIL4 PLAGL2 PLEKHA1 PLEKHA4 PLEKHF2 PLEKHG6 PLEKHM3 PLPBP PMAIP1 PNRC1 PNRC2 POC1B POGLUT1 POLD3 POLR2K POLR2M PPFIBP1 PPID PPIL1 PPM1A PPM1K PPP1CC PPP1R15A PPP1R15B PPP1R9A PPP2CB PPP2R5E PPP3CB PPP3R1 PPP4R2 PPTC7 PRDM1 PRDM8 PSMA6 PSME3 PSTPIP2 PTBP2 PTBP3 PTEN PTGER2 PTGES3 PTGS2 PTPN11 PTPN12 PTX3 PUM2 PUS10 PXYLP1 QKI QTMAN R3HDM1 RAB12 RAB18 RAB21 RAB22A RAB28 RAB31 RAB4A RAB5A RAB5B RAB6A RAB8B RAB9A RABL3 RAC1 RAF1 RAP1A RAP1B RAP2C RAPGEF2 RAPH1 RARG RARS2 RASA1 RASGEF1B RASSF3 RASSF5 RB1 RBFOX3 RBM22 RBM43 RBM8A RBPJ RC3H1 RCSD1 REL REV1 RFK RFX7 RGS1 RGS10 RHEB RHEBL1 RHOH RHOQ RHOT1 RIC1 RIDA RIGI RIN2 RIOK1 RIPK1 RIPK2 RIPOR2 RLF RND1 RNF11 RNF115 RNF141 RNF144B RNF175 RNF19B RNF2 RNF38 ROCK2 RPGRIP1 RPL15 RPL21 RPL22 RPL34 RPL5 RPS27A RPS27L RPS3A RPS6KC1 RSRC2 RTRAF RUNX2 RWDD1 RYBP SAMSN1 SAMTOR SAV1 SBF2 SCYL2 SEC22B SEC24D SEC31A SEC61G SENP1 SENP6 SEPTIN7 SERPINB2 SERPINB9 SESTD1 SETD2 SETD5 SGPP2 SGTB SH3BGRL SH3BGRL2 SHF SHOC2 SIAH1 SIAH2 SINHCAF SLAIN2 SLAMF1 SLC15A2 SLC25A37 SLC35G1 SLCO5A1 SLMAP SMAD2 SMAP2 SMARCE1 SMG7 SMIM20 SNRNP27 SNRNP48 SNRPA1 SNRPG SNX10 SNX24 SNX3 SOD2 SOS1 SOX4 SP100 SPG21 SPIN1 SPIRE1 SPOPL SPRED2 SPTSSA SRBD1 SRFBP1 SRP14 SRP19 SRRM1 SRSF11 SS18L2 SSH2 STAG1 STARD5 STAT3 STK26 STK38L STK4 STMP1 STRADB STRN3 STYX SUMO1 SUMO2 SUPT3H SVBP SYNPO2 TAB2 TAB3 TAF12 TAF1A TAF3 TAF4 TAF9 TAF9B TANK TAOK1 TAOK3 TBC1D22B TBC1D5 TBK1 TBPL1 TCAIM TCEA1 TCF12 TCHH TET2 TFEC TFG TGFBR3 THAP2 THOC7 TIFA TIPARP TJP2 TLR7 TMCC1 TMEM126B TMEM26 TMSB4X TNF TNFAIP1 TNFAIP3 TNFAIP6 TNFAIP8 TNFSF13B TNFSF9 TNIP3 TNKS TNRC6A TP53BP2 TPT1 TRAF1 TRAF3IP2 TRAK2 TRAPPC10 TRIM44 TRIM69 TRIP10 TRIQK TSEN15 TSLP TTBK2 TTC3 TTL TUT7 TYW3 UAP1 UBE2D1 UBE2D3 UBE2E1 UBE2E2 UBE2E3 UBE2F UBE2H UBE2J1 UBE2L3 UBE2N UBE2Q2 UBE2V1 UBL3 UBP1 UFM1 UHMK1 ULK2 UNC13A UNC5C UPB1 UQCRHL URI1 USP12 USP24 USP32 USP33 USP34 USP38 USP6NL UTP23 UVRAG VAMP3 VAMP7 VAV3 VCF2 VEZF1 VPS37A VPS54 VSNL1 VTI1A VTI1B WAC WBP4 WDR44 WDR45B WDSUB1 WNK1 WTAP WWP1 XPO7 YPEL2 ZBTB10 ZBTB2 ZBTB33 ZBTB38 ZBTB5 ZC3H12C ZCCHC10 ZCCHC7 ZCCHC8 ZCRB1 ZCWPW1 ZEB2 ZFHX3 ZFP91 ZFR ZFX ZFY ZHX1 ZMAT3 ZMYM4 ZMYND11 ZNF136 ZNF143 ZNF146 ZNF148 ZNF189 ZNF217 ZNF236 ZNF25 ZNF260 ZNF267 ZNF277 ZNF280C ZNF436 ZNF664 ZNF680 ZNF697 ZNF804A ZNF843 ZNFX1 ZNG1A ZRANB3

Column: ppat.1005660.s014.xlsx-WA314ΔYopM_vs_mock_1_5h_down-Associated_Gene_Name
Genes (1045): AACS ABCB8 ABCC1 ABCC10 ABCD4 ABHD16A ABHD17A ACAD8 ACADS ACOT1 ACP2 ACP5 ACP6 ACTL10 ACVR1B ACVRL1 ADAM15 ADAM8 ADCK5 ADCY3 ADGRE1 AGPAT2 AGRN AGTRAP AKAP8 AKR1A1 ALDOA ALG1 ALG12 ALG3 ALKBH6 ALOX12 AMDHD2 AMFR ANAPC2 ANKRD63 ANO10 AP4M1 AP5B1 APEH APEX2 APLP2 APOBR APOE APP ARFGAP2 ARID3A ARID3B ARMC6 ARSA ARSD ASIP ASMTL ASPHD1 ATF6B ATG101 ATG9A ATOSB ATP13A1 ATP13A2 ATP2A2 ATP6AP1 ATP6V0A1 ATP6V0B ATP6V0C ATP6V0D1 ATRAID AUP1 AVPI1 AZU1 B3GALT4 B3GALT6 B3GAT3 B3GNT8 B4GALNT3 B4GALT3 B4GALT7 B4GAT1 BAHD1 BAIAP2L2 BCAP31 BCS1L BEST1 BIN3 BLOC1S3 BLOC1S4 BLTP2 BOK BORCS6 BRAT1 BRD1 BRF2 BRPF1 BSG BST2 BUD13 BYSL C15orf62 C17orf67 C1R C1orf35 C2CD2L C5AR2 CA11 CADM4 CALHM2 CALR CAND2 CAPN10 CARD14 CASS4 CBARP CBX4 CBX8 CC2D1B CCDC107 CCDC127 CCDC137 CCDC142 CCDC51 CCDC9B CD151 CD276 CD2BP2 CD300A CD300C CD37 CD59 CD63 CD99L2 CDAN1 CDK5R1 CDK9 CEBPB CEBPD CELSR1 CEP250 CEP68 CERCAM CERS2 CHAD CHI3L1 CHID1 CHPF CHPF2 CHRNB2 CHST12 CHST14 CILP2 CIRBP CISH CLBA1 CLCN7 CLDN23 CLEC11A CLIC3 CLK2 CLP1 CLPTM1 CLPTM1L CLSTN1 CNNM2 CNNM3 CNOT12 CNPY4 COASY COL18A1 COL6A2 COLGALT1 COMT COQ6 CORO1B CPQ CPSF4 CRELD1 CRELD2 CRTAP CRY2 CST3 CSTF1 CSTF2 CTDP1 CTNS CTSD CTSF CTSZ CTU1 CUTA CXCL16 CYB561A3 CYB561D1 CYB561D2 CYB5R1 CYBA CYP2S1 DAGLB DAPK3 DBP DCAF15 DDIT3 DDRGK1 DDX20 DDX27 DDX28 DERL3 DGAT1 DGCR2 DGKZ DHCR24 DHDDS DHRS1 DHRS7 DHRS7B DHX30 DNAJB11 DNAJB12 DNAJC1 DNAJC14 DNAJC5 DNASE1L1 DNASE1L2 DNASE2 DOHH DOK1 DOLK DOLPP1 DPAGT1 DPEP2 DPF2 DPH7 DPP3 DPP7 DUS2 DUSP28 E4F1 EBP ECE1 ECI1 ECM1 EDC4 EDEM2 EGFL7 EHBP1L1 EIF1AD EIF2B4 EIF4A1 EIF4G1 ELAC2 ELMO3 ELOVL1 ELP6 EMC10 EMC3 EMC4 EMILIN1 EML2 ENG ENTPD6 EOLA1 EPDR1 EPHA1 EPHX1 EPOR ERF ERGIC3 ERP29 ESRRA ESS2 FABP5 FADS2 FADS3 FAM131A FAM174A FAM180B FAM20C FAM219B FAM234A FAM3A FAM50A FAM50B FANCF FBXL12 FBXL6 FBXO10 FBXO46 FCRLA FERMT3 FGFR1 FGFRL1 FICD FITM2 FIZ1 FKBP2 FKBP9 FKRP FLNB FOLR1 FRMD8 FRS3 FTSJ3 FURIN FUS FXR2 FZD8 G6PC3 GAA GADD45G GAL GALNS GALNT2 GANAB GATD1 GBA1 GBA2 GCC1 GCDH GDF15 GGCX GGT1 GHDC GLB1 GLB1L GLMP GLTPD2 GNPTG GOLGA2 GORASP1 GPAA1 GPATCH3 GPKOW GPR150 GPS2 GRIN3A GRN GSDMD GTF2F1 GTF3C1 GUSB H3C4 HACL2 HAUS8 HBEGF HCST HDGFL2 HDHD3 HECTD3 HEXA HEXB HEXIM1 HEXIM2 HHAT HHEX HIC2 HK3 HLA-B HLA-C HLA-E HLA-G HM13 HMGXB3 HNRNPM HPS6 HROB HYAL1 HYAL2 HYAL3 ICAM3 ID2 IDUA IER5 IER5L IFI30 IKBKG IL10RB IL17RE IL18BP INAFM1 INKA1 INTS11 INTS5 IP6K2 ITFG2 ITGA3 ITGAE ITGAL ITGAM ITGAX ITGB2 ITGB3 ITGB5 ITM2C JMJD4 KANSL2 KCNJ5 KCNK6 KCNN4 KCTD11 KCTD2 KCTD5 KCTD7 KDELR1 KIAA0319L KIAA2013 KLF16 KLHL11 KLHL25 KLHL26 KRI1 KRTCAP3 KTI12 L3MBTL1 LAMP1 LAPTM5 LCMT2 LDHD LEMD2 LENG1 LENG9 LETM1 LFNG LILRA1 LILRA4 LILRB4 LIN37 LIN7B LIPE LMAN2 LMBR1L LMF1 LMF2 LMNA LONP1 LONRF3 LPCAT3 LPIN3 LRFN4 LRP10 LRPAP1 LRRC75B LRRC8A LTBR LYL1 LZTS2 MAD2L1BP MAFB MAFK MAN1B1 MAN2A2 MAN2B1 MAN2B2 MANF MAP1A MAP7D1 MAT2A MATR3 MAU2 MBOAT7 MBTPS1 MCOLN1 MED18 MELTF METRNL METTL13 METTL17 METTL25B MEX3B MFAP4 MFSD12 MGAT1 MGAT2 MGAT4B MIDN MIEF2 MIER2 MIGA2 MLYCD MMP14 MMP15 MMP9 MNT MOCS3 MPDU1 MPPE1 MPZ MRM3 MRPL2 MRPL28 MRPL38 MSTO1 MTERF4 MTMR11 MTX1 MUL1 MUS81 MVP MXRA7 MYDGF MYH9 MYORG NAA10 NAB2 NADK NAGLU NAGPA NAGS NAIF1 NAPRT NAT9 NAXE NCLN NDN NDST2 NDUFS2 NDUFV1 NECTIN1 NECTIN2 NECTIN4 NEIL1 NENF NEU1 NEURL4 NFAM1 NFE2L1 NHLRC1 NIT1 NKG7 NLRX1 NME3 NOC2L NOP56 NOSIP NPM2 NR2C2AP NR2F6 NRROS NSDHL NSMCE3 NTMT1 NUCB1 NUDT22 NUDT9 NUP85 OBSL1 OCSTAMP OGFOD2 OGFOD3 OGFR OGG1 OLFM1 ORMDL2 OS9 OSGIN1 OVOL1 OXER1 P2RX1 P3H1 P3H4 P4HA2 P4HB P4HTM PAF1 PAFAH1B3 PAGR1 PAQR4 PBXIP1 PCDHGA10 PCDHGB5 PCNX3 PCSK7 PDCD1 PDF PDIA4 PDIA6 PDP2 PEAR1 PELP1 PES1 PEX16 PGAP3 PGAP6 PGD PGP PHETA1 PHETA2 PHF13 PHF23 PIAS4 PICK1 PIEZO1 PIGC PIGG PIGO PIGQ PIGS PIGT PIK3IP1 PILRA PIP4P1 PISD PKM PLA2G15 PLAC9 PLAUR PLD3 PLEKHF1 PLEKHH3 PLEKHJ1 PLEKHO2 PLIN4 PLOD1 PLOD3 PLXNB2 PLXND1 PMPCA PNPLA2 PNPLA6 PODXL2 POFUT2 POLD4 POLG POLM POLR1C POMGNT1 POMGNT2 POMT1 POMT2 POR PORCN PPAN PPIB PPIL2 PPM1M PPOX PPP1R35 PPP1R37 PRKCSH PROCR PRPF6 PRR33 PRRG2 PRSS21 PSAP PSMB10 PTCD1 PTDSS2 PTGDS PTGES2 PTGS1 PTPRF PUF60 PUS1 PWWP2B QPCTL QSOX1 RAB20 RAB42 RAB6B RABAC1 RABEP2 RABGGTA RCE1 REEP4 REEP5 REEP6 RELT RENBP RETREG2 RETREG3 RETSAT RFNG RGL2 RHBDD2 RHBDD3 RIOX1 RIPK3 RMDN3 RNASET2 RNF121 RNF122 RNF215 RNF25 RNF26 RNF31 RNH1 RPAIN RPN2 RPUSD1 RPUSD2 RRAGA RRBP1 RRP1 RRP12 RRP8 RRS1 RTL10 RTN4 RUNDC1 RUSC2 RUSF1 RXFP4 RYR1 S1PR4 SAC3D1 SACK1G SAFB SAFB2 SART1 SAT2 SCAMP2 SCAMP3 SCAMP4 SCAP SCPEP1 SCRN2 SDC3 SDF2 SDF4 SDHA SDHAF1 SDR39U1 SDSL SEC16A SEC61A1 SELENOS SEMA6A SERTAD1 SERTAD3 SEZ6L2 SGK1 SGSH SH2B1 SH3BP5L SH3GL1 SIDT2 SIGIRR SIGLEC15 SIGMAR1 SIL1 SIRT7 SKIC2 SLAMF8 SLC10A3 SLC11A1 SLC12A4 SLC12A9 SLC15A3 SLC16A3 SLC16A5 SLC1A4 SLC20A1 SLC22A5 SLC25A25 SLC26A6 SLC27A1 SLC27A3 SLC27A4 SLC29A3 SLC2A5 SLC2A8 SLC33A2 SLC35A2 SLC35B1 SLC35B2 SLC35C1 SLC35E4 SLC35F6 SLC35H1 SLC37A1 SLC37A2 SLC38A10 SLC38A12 SLC38A7 SLC39A1 SLC39A13 SLC39A7 SLC41A3 SLC49A3 SLC4A2 SLC52A2 SLC61A1 SLC66A1 SLC67A1 SLC6A7 SLC75A1 SLC7A7 SLC8B1 SMPD1 SNAI3 SNRNP70 SNX15 SNX21 SNX22 SOWAHD SPARC SPATA2L SPG7 SPINT1 SPON2 SPRY2 SPTAN1 SPTBN2 SREBF1 SREBF2 SRPRA SRRT SSR4 ST14 STARD3 STEAP3 STIM1 STIMATE STK11IP STMN3 STOML1 STX1A SUGP1 SULT1A1 SUMF2 SUN2 SURF4 SURF6 SUSD1 SUV39H1 SWSAP1 SYNGR1 SYNGR2 SYVN1 TACC3 TAF6L TAOK2 TAPBPL TBC1D10C TBCC TBCD TBX21 TBXAS1 TCHP TCIRG1 TCN2 TECR TEKTIP1 TELO2 TEPSIN TEX264 TGM1 THEM6 THTPA TIE1 TIGD5 TIGD6 TIMM29 TIMP2 TKT TLCD1 TLNRD1 TM2D2 TM2D3 TM7SF2 TM9SF1 TMBIM1 TMC6 TMED1 TMED3 TMED4 TMED9 TMEM101 TMEM102 TMEM107 TMEM109 TMEM115 TMEM120A TMEM127 TMEM129 TMEM158 TMEM161A TMEM177 TMEM179B TMEM184A TMEM184B TMEM185A TMEM185B TMEM186 TMEM187 TMEM201 TMEM203 TMEM205 TMEM208 TMEM214 TMEM222 TMEM223 TMEM234 TMEM259 TMEM39B TMEM42 TMEM44 TMEM53 TMEM59 TMEM62 TMEM63A TMEM79 TMEM80 TMEM86A TMEM9 TMUB1 TMUB2 TNFRSF10C TNFRSF12A TNFRSF1A TNFSF13 TNFSF18 TNNI2 TOB1 TOB2 TOM1 TOR1B TOR2A TP53I13 TPCN1 TPP1 TPST2 TRAF4 TRAPPC14 TRAPPC5 TREM2 TREML1 TRIM17 TRMT2A TRPM2 TRPV2 TRUB2 TSLIG3C TSPAN4 TSSK4 TSSK6 TTI2 TTYH3 TUBB2A TUBB4B TUFM TWF2 TXLNA TXNDC5 TXNIP TYMP U2AF1L4 UAP1L1 UBE2S UBIAD1 UBOX5 UFSP1 UNC45A UNC93B1 UPF1 UQCC3 UQCC4 UQCRC1 USP19 USP20 USP5 VPS18 WDCP WDR74 WDR81 WFS1 XAB2 XYLT2 YARS2 YIF1B YIPF2 YIPF3 YJU2B ZBTB3 ZBTB45 ZBTB48 ZBTB7A ZC3H10 ZCCHC3 ZDHHC12 ZDHHC16 ZDHHC24 ZFP92 ZFPL1 ZFTRAF1 ZIK1 ZMYND15 ZNF112 ZNF134 ZNF155 ZNF16 ZNF2 ZNF200 ZNF223 ZNF250 ZNF256 ZNF263 ZNF276 ZNF3 ZNF316 ZNF319 ZNF324 ZNF324B ZNF408 ZNF416 ZNF446 ZNF469 ZNF500 ZNF517 ZNF526 ZNF543 ZNF547 ZNF550 ZNF555 ZNF557 ZNF57 ZNF572 ZNF574 ZNF576 ZNF579 ZNF597 ZNF627 ZNF629 ZNF646 ZNF671 ZNF687 ZNF691 ZNF696 ZNF7 ZNF703 ZNF707 ZNF746 ZNF764 ZNF778 ZNF784 ZNF785 ZNF786 ZNF789 ZNF823 ZNF829 ZNHIT2 ZSCAN2 ZSCAN21 ZSCAN22 ZSCAN25 ZSWIM3 ZSWIM8
